Source: Rummagene, which extracts columns of genes from supplementary tables. Genes are given as human symbols even where the study used another organism, and not in the table's order.

Genes (291): ABCE1 ACOT7 AGPAT5 AHSA1 AIFM1 AIP AK2 AKAP12 ALB ALDOA ANXA1 ANXA2 API5 ARGLU1 ARL6IP4 ATAD3A ATP1A1 ATP2A2 ATP5F1A ATP5F1B ATP5ME BID CAD CAND1 CAPN1 CBLN4 CCDC124 CCT2 CCT3 CCT4 CCT5 CCT6A CCT7 CCT8 CDC37 CDK1 CFL1 CHCHD3 COPA COPB1 COPB2 COPS4 COX4I1 COXFA4 CPT1A CSDE1 DARS1 DDX17 DDX3X DDX46 DDX5 DHX9 EEF1D EEF1G EEF2 EIF2S1 EIF3I EIF4A1 EIF4A3 EIF4B EIF4G2 EIF6 ELAVL1 ENO1 ERAL1 ERP44 ESYT1 ETFB EWSR1 EZR FAF2 FARSB FASN FKBP4 FUBP1 FUNDC2 FUS G3BP1 GAPDH GART GSPT1 H1-0 HK1 HMGB2 HNRNPA0 HNRNPA1 HNRNPA2B1 HNRNPA3 HNRNPC HNRNPK HNRNPM HNRNPU HP1BP3 HSP90AA1 HSP90AB1 HSP90B1 HSPA5 HSPA8 HSPA9 HSPB1 HSPD1 HSPH1 IGF2BP2 IMPDH2 ITGB4 JPT1 JPT2 KHSRP KIF20B KIF5B KRT1 KRT10 KRT14 KRT18 KRT19 KRT2 KRT5 KRT8 KRT9 LASP1 LDHA LDHB LMNA LRRC59 LUC7L2 MAP4 MARS1 MCM2 MCM4 MCM5 MCM6 MCM7 MFN2 MRPS28 MSN MTCH2 MTDH MTHFD1 MYO1C NASP NEB NOLC1 NONO NPM1 NQO1 NUCLEOLIN OCIAD1 OPA1 P4HB PA2G4 PARP1 PCBP1 PCBP2 PCNA PDCD6IP PDIA3 PDIA4 PDIA6 PFKM PFKP PFN1 PFN2 PHB1 PHB2 PHGDH PKM PLIN3 PPA1 PPM1G PPP2R1A PRDX1 PRDX2 PRDX6 PRKDC PSMA4 PSMC1 PSMC6 PTBP1 RAB35 RAB5C RAB7A RACK1 RAN RBM39 RCC2 RHOT1 RPL10 RPL10A RPL11 RPL12 RPL13 RPL13A RPL14 RPL15 RPL17 RPL18 RPL18A RPL19 RPL21 RPL22 RPL22L1 RPL23 RPL23A RPL24 RPL27 RPL27A RPL28 RPL29 RPL3 RPL30 RPL31 RPL32 RPL34 RPL35 RPL35A RPL36 RPL38 RPL4 RPL5 RPL6 RPL7 RPL7A RPL8 RPLP0 RPN1 RPS10 RPS11 RPS12 RPS13 RPS14 RPS15A RPS16 RPS18 RPS19 RPS2 RPS20 RPS21 RPS23 RPS24 RPS25 RPS27 RPS3 RPS3A RPS4X RPS6 RPS7 RPS8 RPS9 RPSA RUVBL1 RUVBL2 SARNP SEPTIN9 SERBP1 SFPQ SFXN1 SFXN3 SLC25A3 SLC25A5 SND1 SNRNP27 SNRPA1 SPATA7 SRP68 SRSF3 SRSF6 SSR3 SUGT1 SUPT16H TBCA TCP1 TIMM9 TMPO TOMM70 TOP1 TRABD TRAP1 TRMT13 TUBB TUBB4B TUBB6 TUFM UBQLN2 VDAC2 VTA1 XRCC5 XRCC6 YBX1 YWHAZ ZC3HAV1 ZNF17
Column: JCB_202103122_TableS1.xlsx-MTCH2-GFP_IP_hits-Unnamed_0
Caption: rescue cell extracts identified MFN2 and OPA1 as significant interactors (Fig. 4 A and **Table S1**)  lists the raw intensity values of the hits identified by spectrometry analysis of immunoprecipitated MTCH2-GFP  Click here for additional data file

Paper: PMC8496048
